Paper: PMC7496057
Source: Rummagene, which extracts columns of genes from supplementary tables. Genes are given as human symbols even where the study used another organism, and not in the table's order.

Column: 335_2020_9845_MOESM2_ESM.xlsx-a_HumanGenesFromGenAge-Unnamed_2
Caption: Supplementary file 2 (XLSX 1041 kb)
Genes (297): MAPT PPP1CA MT1E MAPK14 PTEN GH1 APOC3 TOP2A MLH1 IL7 TBP MXI1 BAX XRCC5 FOXO4 EIF5A2 CETP GTF2H2 NGFR NGF IL2 NCOR2 STAT3 AGTR1 EEF1E1 VCP TERT MAPK9 ERCC4 PIK3CB SSTR3 UBE2I SIRT6 RAD51 HTT POLB PML GSTP1 BMAL1 TOP3B PCK1 GCLM H2AX MAP3K5 HTRA2 CDK1 FEN1 ERBB2 BUB3 IGF1 STAT5B PTPN11 BCL2 ERCC1 IRS1 GPX4 MTOR RPA1 ADCY5 MIF APP PCNA IKBKB S100B VEGFA HDAC1 MXD1 ATR NR3C1 EPS8 TP53BP1 HBP1 E2F1 NOG BAK1 IGF2 GSR GSS CLU PRKDC TOP2B UCHL1 BDNF CHEK2 STK11 SOD1 PLCG2 PDGFRB STUB1 FOS BRCA2 EGFR ABL1 PDGFRA PARP1 YWHAZ A2M GCLC NFE2L2 INS MED1 UBB PEX5 MT-CO1 MAPK3 FOXO1 DLL3 ATP5PO RECQL4 EP300 GPX1 JAK2 SIRT3 DDIT3 GSK3B XRCC6 CTNNB1 AR MAPK8 MAX IL2RG PCMT1 NFKB2 EEF1A1 UCP2 MYC SHC1 CREBBP APEX1 HELLS AKT1 IGFBP2 ERCC2 HSPD1 GHRHR HDAC3 UCP3 PSEN1 PPARA HSPA1B BSCL2 EPOR HDAC2 CISD2 PRKCD TNF RET HSPA1A IGFBP3 NFKBIA IL6 EEF2 AIFM1 SLC13A1 HSPA8 MSRA PIK3R1 ERCC3 MDM2 BUB1B PTGS2 TP73 HMGB1 CDK7 SQSTM1 NRG1 IGF1R NCOR1 DGAT1 HMGB2 TFAP2A HSF1 POLA1 PTK2B PPARG SIRT1 PDGFB CDKN2A SOCS2 PAPPA LEPR ATF2 CCNA2 APOE WRN PRDX1 CACNA1A PTPN1 TCF3 LMNA FOXO3 PLAU SST PON1 RAD52 GHR HOXB7 CDKN2B POLG RELA FAS TP53 POLD1 COQ7 EFEMP1 LMNB1 GRB2 TP63 XPA NFKB1 BRCA1 GRN PRKCA SIN3A TERF1 RAE1 CLOCK GHRH ERCC5 FGFR1 FOXM1 CDKN1A ESR1 PROP1 IRS2 ELN RGN SUMO1 TFDP1 JUND UCP1 BLM GSK3A CREB1 SUN1 POU1F1 FGF23 TOP1 BMI1 PPM1D LEP INSR ERCC6 TXN PTK2 HOXC4 HESX1 APTX SOD2 NUDT1 TPP2 HIF1A DBN1 ZMPSTE24 SDHC PIN1 SIRT7 STAT5A JUN CEBPB EGF GSTA4 PPARGC1A CAT ERCC8 FLT1 IL7R HSP90AA1 CNR1 SNCG CCN2 HIC1 HRAS SP1 AGPAT2 LRP2 HSPA9 EMD RB1 TAF1 KL ARHGAP1 PYCR1 KCNA3 FGF21 CSNK1E PIK3CA C1QA CEBPA ATM TGFB1 PDPK1 PMCH TERF2 NBN CDC42 EGR1

Column: 335_2020_9845_MOESM2_ESM.xlsx-b_ModelOrganismsFromGenAge-Unnamed_1; 335_2020_9845_MOESM2_ESM.xlsx-c_HumanHomToModelOrganGenes-Supplementary_Table_2c_List_of_903_combined_set_LAGs_human_LAGs_and_human_homologs_to_model_organism_ageing_related_genes
Caption: Supplementary file 2 (XLSX 1041 kb)
Genes (898): DNM1L TUT7 PPP4R3A STXBP5 DUSP8 FXN GIPC3 TRIT1 EIF2S2 STUB1 RPS15A ROCK2 CLTC RABGGTA RALA UFD1 GATA4 KIN MRPS10 TOP1 RNF185 LRIG3 EIF5A PRKD2 VRK2 ITGB2 NRXN2 MTOR TERF2 NRXN1 COX6B1 RPS5 ARL8A HUS1 RDX RBM15 SLC25A5 ZNF3 BLM GNG11 ELOA2 DLD RPL6 OGDHL ILK MTMR3 AGPAT5 CERS6 ZSCAN23 CCNT1 ARPC2 CHEK1 DRGX KRABD2 EIF3A TBPL2 BCHE PRKAG1 GNAQ EEF1E1 TMEM135 EPHA8 SGCG ATG9A MAPK3 CERS2 SLC15A1 TRDMT1 UBE2N LHX9 SLC36A4 ARRB2 ATP5PO ATM FABP12 ZNF398 NDUFS3 RCN3 COX6A1 TARS3 MGAT5 PRPF38A RPS23 RARB TRNT1 CNN2 RPL10L ZNF561 FLNC H3-3A PRKAR2A TRPV5 PRKD3 RPS6KB2 NUP85 PARVB AOX1 HDAC1 CNN1 RGS12 AP3S1 IFT52 SBDS TKTL2 EZR SLC6A4 ACVR1 RAD51 IFT140 SLC36A2 ATP5MG NFE2L3 SLC13A1 ADCY5 TBC1D24 UNC13A FBP1 RBM23 GNG5 AGO1 POU2F3 NFE2L2 ABCC5 IFT122 HOOK1 HSF2 RRP8 NDUFA10 NFIC PDE4D ZSCAN30 ADCY1 LCTL SOD1 RPS10 PCMT1 USP48 AGTR1 ARRB1 ELAVL2 CDC25B ZNF18 CCNQ DCXR TRPV6 EPC2 GNG12 LARS2 AP3B2 SUPT4H1 ATP5F1E EIF5A2 ATG2B MSN ARHGDIA RNGTT BAX SNF8 ERN2 PEX5 PPP3CB FABP7 HNRNPD FABP4 ZNF205 RBBP7 TXNDC8 COX4I2 NDUFV1 NHERF1 ULK1 ATG4D PIP4K2A TKT SLC36A3 EXOSC3 PRKAR2B SMN2 AGO4 SLC7A4 RALB ZSCAN25 CRTC2 SDHB PRKAG2 EPHB4 UNC13B POLRMT VEPH1 ZKSCAN5 CDC6 AKT1 NDUFS2 LDB1 EPHA10 STXBP5L MRPL1 COX5A NFIX CYP3A43 KRAS COX6A2 TBXAS1 ATP1A2 KDM5B TP63 MAT1A SOCS2 AP3M1 PEX16 MAP2K4 NOP58 ZSCAN20 FABP9 PIGB TSC1 ZNF789 HELLS PPM1D WDR5B CRTC3 SNRPC EIF3F HTT SIRT1 UBE2NL EPHA4 ZNF584 RIMS1 SIRT3 AGO2 GAPDH NR1H4 G6PD PCK1 DUSP16 AP3B1 SLC27A4 ISCA1 CNOT3 BTRC AGO3 MRPL10 UQCRC2 MTCH2 ROCK1 HCFC2 DMD MTA3 MAP3K12 CFL2 NDUFB10 ATG2A GLIPR1 PARVA ARL8B BUD31 ACO2 TULP1 PRKACB WIPF1 CRISP3 CYP2W1 AP3D1 XDH ZNF177 ATP5PB TUFM EIF4EBP1 SGK3 SCG5 GABARAP ZNF397 CYCS MAPK10 OPA1 LMNB1 ATG7 CASK PLEKHH2 ZNF449 GATA5 ATG4B NFE2 GNAL PRKAB2 ZNF701 COX5B NFIB ZNF785 NDUFB7 VPS36 ZNF554 UTRN PABPC4 PRKCQ CEBPB HNRNPA1 UQCRFS1 PHB1 GRB2 RARA ZSCAN12 TES SYNJ1 STX1B EEF1A2 LEMD2 GIPC1 TM7SF2 PRDX5 MTCH1 RAB5C PABPC1L ATG3 ZNF496 RCN1 ZNF263 PRDX2 FN1 ZNF215 MTA2 FGF23 RARG EIF4G3 HOOK2 COX6B2 MLLT6 ZMPSTE24 TRIR PRKACA UCHL3 RRAS2 PARL RCL1 NOP2 CCT6A PANK1 AP3M2 TENT2 RBM15B APEX1 ZNF574 GADD45A ADARB2 WIPF2 ABCC11 IFT57 SHC2 ACAT1 ATP6V0A1 WDR5 MLLT10 RBBP5 MZF1 PIK3CB HOOK3 DHX9 TULP3 IRS4 RFX2 CERS4 KCNA3 SLC27A1 ITPR1 AKT2 XRCC6 CRISP2 MRPS9 PRKACG SMN1 CISD2 VPS37B GCLC NRAS EPHB3 TBCE TELO2 CUL1 ITGB1 FBP2 PRDX1 JUND CYP2D6 ARHGAP1 H3-3B CNGA4 FEZ2 MAGOHB YARS2 CYP2R1 GNG3 EEF2 WIPF3 GATA6 ZNF577 RPL9 CDK7 PPARG ZSCAN1 HYCC2 VRK1 TAGLN OGDH NOS3 POU3F1 YWHAE PRDX3 DDX18 PLEKHH1 LTK GTF2F1 ZNF763 MPDZ RGS7 SLC25A44 DENND6A WIPI1 PAPPA EPHA3 SGK1 EEF1A1 NFE2L1 MDH2 RBPMS2 SLC25A32 EIF2B5 RPL4 LBR YWHAZ ZSCAN16 ATP6V1B1 FEN1 ELAVL3 CYP2C8 WIPI2 GDF11 LSM7 RFX3 RPTOR TRIM67 ATG4C CNOT6 UQCRB MAPK8 SLC7A3 GNA11 ORC1 MECR SGCD PLAU ZNF629 SYMPK EIF4EBP2 ARIH2 ZNF500 NDUFAB1 CDCP2 RPL19 COX4I1 APOE ZNF2 POLA1 VMO1 ZNF641 CHEK2 MEIS2 SCD5 NDUFS8 SLC7A14 TERT SOAT2 MAPK9 ZNF224 ACOX3 NEIL1 UGP2 EIF2S3 ACVR1C CYP2J2 CDKN1A INSRR MSH2 SCO1 LATS2 CORO7 HNRNPA1L2 IFT80 GIPC2 ZNF556 NRXN3 ZNF446 RC3H2 ATP1A3 YWHAB EDEM2 EPHB6 IGF1R MEIS1 NOP14 ATP2A1 GHR PAWR GAK PPP3R1 LEMD3 FABP3 PPFIA2 RNF157 ATR PTEN EXOSC5 GADD45G MCM2 RAB5A IRS1 LMNA SLC13A3 PABPC3 PDE4C SLC29A1 ZNF202 CERS5 GRAP ZNF610 CYP3A4 SKP1 ITPR3 CASP2 NOB1 ZNF622 CYP3A5 BANF1 PPFIBP2 XPA PRKAB1 ITCH RIMS2 COQ7 CANT1 PATJ ZKSCAN3 ARHGDIB ITGB3 GZF1 STX1A PRDM1 VPS33A ATP7B MAN1A1 SLC29A3 ZSCAN29 LATS1 CAT NFIA VPS18 SLC25A4 CYP3A7 HKDC1 TTC19 SGK2 TARS1 SLC25A30 PPFIA3 ZKSCAN8 MRPL24 RAD50 MEIS3 HIPK3 TRIM9 PPFIA1 SCYL1 MGRN1 CNGA1 UQCRQ SNAP25 UCKL1 KEAP1 RPS6KB1 IDH3A ZKSCAN1 ARR3 RBBP4 KDM5A SAG SIRT2 CYP2F1 EIF3B CRISP1 ZSCAN31 GCLM MAT2A ATG4A POMP RNF5 TXN TGFBR1 CYP2U1 RAE1 HNRNPA3 HSPA5 SOD2 PRKAG3 FLNB EIF2B4 EPC1 DDX51 HSPG2 IFT22 NF1 NOTCH2 TBP RAB5B KRIT1 MVK HSPA9 BUB3 CYP2A7 EFEMP1 EPHA1 DLAT ERCC4 GATA1 SMG1 ZNF620 ERO1A NACA SLC25A14 SOAT1 GDI1 ZNF552 VPS16 CCT4 PPP3CA PCYT1A PIK3CA CNOT6L EED ELAVL1 RPS3 SLC13A5 VPS37C SLC25A31 RBM39 CDK5 MAN1A2 SMOC1 TUT4 ATP6V1H APOD UNC13C PCK2 PRKG1 ATP1A1 EPHB2 NARS1 ZNF75A MITF TOP1MT PRKCD KIF17 ITPR2 CYP2C9 NDUFS1 CGRRF1 SCD ZNF101 FOXM1 RPS15 HTR1B MAGOH CYP2A13 HPGDS VSX1 PPP3R2 LDB2 AP3S2 TFEB DNA2 MSRA PPP4R3B SNAP23 PANK3 UCP2 RFX1 CYP2E1 NUP205 RAD52 ZNF282 NCBP2 RPS11 CSH2 CAV1 DCAF11 ZNF213 PRKAA1 POLR3C EIF4A2 SH2B1 POU1F1 CYP2C18 MLX CERS3 LHX2 CALU MTMR4 PCSK2 EIF4A1 RBPMS THRB GH1 SLC25A3 SLC68A1 KMT5C HIPK1 ZNF557 ITGB7 GNAO1 PHB2 ALK PABPC1 PCYT1B DHCR7 GNG4 CDS1 NR1H2 TP53BP1 SLC13A2 NNT HUS1B SLC25A6 CHMP6 TUB DIS3 MAN1C1 CLOCK EZH1 RAB7A ZSCAN32 PLCB4 PIK3CD EPHA6 SIRT6 MAPK1 GABARAPL1 SETD1B IDH1 RPS26 ZKSCAN4 HCCS CNGA2 RAB10 EPHA5 CCNT2 POLG SFT2D3 CYP2C19 MTA1 NOTCH3 EPHB1 SETD5 SFTPD SLC36A1 CCT6B ULK2 SHC4 TP53 SGCZ TSC2 ZNF662 GHRHR AFG3L2 ZNF514 ATP7A EZH2 PDE4B AKT3 IGF1 VSX2 PROP1 EIF4G1 CFL1 PRKAA2 ELAVL4 WWP2 ZNF669 RPS18 FABP5 CYP2A6 MSTN PPP3CC MRPL47 INSR SLC66A1 DHX37 SH3RF1 WASHC3 GNG8 SLC29A2 RPS6 ASH2L MRPL12 CYP2B6 ATP1A4 PIK3CG VPS41 ZSCAN10 SPDEF LRIG2 FIS1 GNG2 IFT88 SLC15A2 SNX25 IRS2 ATP6V1B2 RANBP10 MKNK2 POLR1B GCK CYC1 LRIG1 HK2 TAGLN2 SACM1L DSTN NDUFS4 KMT2E BMAL1 ERCC2 SIRT7 PPFIBP1 GPI WDFY3 HSD17B14 CCDC22 PDPK1 GADD45B TAGLN3 SGPL1 TPP2 ATP6V0A4 STK4 CYP2S1 ZNF768 IFT172 TOP3B UQCRH ZFAND2B UCHL5 ERO1B BECN1 KDM5C LMCD1 ATP5F1A ATP5F1B SYNJ2 SPEN RANBP9 PANK2 MKNK1 KDM5D ZNF274 GDI2 AGMO WWP1 KMT5B KL CRTC1 HDAC2 NDUFB5 ABCC12 ZNF621 RPL31 ZNF8 NOTCH4 UCHL1 SLC7A1 EPHA7 CSHL1 CERT1 TOPORS RRAS RGS6 ATP2A3 SDHC PDE4A AKAP1 ZNF444 DMBX1 DDX11 SURF1 MRPS27 BUB1B RC3H1 MAP3K13 ACVR1B SHC3

Column: 335_2020_9845_MOESM2_ESM.xlsx-d_DogHomologsToHumanGenes-Unnamed_4
Caption: Supplementary file 2 (XLSX 1041 kb)
Genes (762): PPFIA1 ATP7A FABP5 RBM15B SOAT2 FBP1 ZNF574 LRIG3 SIRT7 ATP6V0A4 SLC7A14 RNGTT DHX37 CYP2W1 SLC68A1 FOXM1 FABP7 FEN1 MLLT6 SURF1 SLC7A3 TUFM CHEK1 CERS3 PPFIA3 WDFY3 CAT AP3B2 HKDC1 DCXR MTA2 SLC36A4 SYNJ1 NRAS MTOR ULK2 MEIS2 RDX CDK5 BAX MRPL47 RFX3 H3-3B UBE2N PLCB4 TP53 GCLM EEF1E1 VEPH1 GHR HCCS RABGGTA MAN1C1 CEBPB RPS23 FN1 RC3H1 TRIM9 STXBP5 RRAS SLC25A5 LHX2 PARL INSR CNOT6L MGRN1 PCMT1 GAK LMNB1 COX6A2 PRKG1 STX1B ZNF8 PRKACB SGPL1 PABPC4 NDUFAB1 VSX2 CNOT6 IGF1 EZH1 ITGB1 HYCC2 NARS1 GIPC3 TFEB RAB5B XRCC6 DRGX TKT PPP3CA DCAF11 SCYL1 MSN PCYT1A CYP2R1 ZNF446 FEZ2 EIF2B4 PHB2 ZNF496 PATJ CYP2E1 IRS1 HIPK1 MTA3 ELAVL2 POLR1B RBPMS HPGDS ZNF449 SACM1L ATG2B ZKSCAN5 GNAO1 G6PD RARB HK2 PDPK1 ARL8B CLTC PEX16 SGK3 AP3D1 MSRA HNRNPA1L2 ITPR2 POLR3C TAGLN3 ILK GADD45A MTMR4 TAGLN2 SLC25A3 TUT4 TRPV5 TUT7 RIMS1 ATG9A WDR5B MLLT10 MRPS9 BLM EPHB3 CNN2 PIK3CG PCSK2 SLC25A30 COX4I1 ZNF205 CCNT2 WIPI2 NCBP2 FABP12 GNAQ ATP5F1B VPS36 CFL2 RPTOR WASHC3 MPDZ UCHL3 ARHGDIB EIF2S3 POU3F1 RARG RCL1 EPC2 GNAL POU1F1 ZNF629 ISCA1 HUS1 SLC25A44 EED GNG8 QARS1 TRPV6 CDC25B EIF3B KIN UCHL5 SGCG SGCZ ADCY1 PRDM1 PRKAG3 TRIM67 ATP6V1H DNA2 NF1 AGMO AP3M1 RPS6KB1 TRIR NFE2L3 SLC27A4 ATP5PB PRKAR2B FXN MKNK2 LARS2 PABPC1L ZNF75A MKNK1 COQ7 EIF3F DSTN CNGA2 PRDX2 PROP1 COX6A1 ZNF3 EPHA7 THRB CANT1 EIF4G3 VPS37C PIK3CD ZSCAN12 IFT122 COX5B CERS4 GNG12 YARS2 ITPR3 KCNA3 CLOCK POU2F3 PARVA RAB10 SIRT6 USP48 RPS3 DIS3 RANBP10 CYP3A7 WWP1 SIRT1 APOD VPS33A MRPL1 ACO2 KRAS SYNJ2 PLAU VMO1 EZR SDHB RBBP4 CNOT3 DUSP16 SLC13A1 RRAS2 SMG1 CISD2 FGF23 COX4I2 CCNT1 PLEKHH2 HSF2 LCTL TMEM135 PRKAG2 PPP3R2 PPP3CC EIF4G1 ZMPSTE24 TUB MARS1 MAPK9 TENT2 ITGB7 DLD HSPG2 RFX1 DDX51 ATP7B MEIS1 DHCR7 ZSCAN30 TOPORS GDI2 AKT3 BANF1 EIF5A2 PRKD2 BMAL1 PRPF38A CNGA1 VPS18 KDM5A MAT1A CDK7 ATP1A1 ERCC2 PCK1 MTCH2 PANK3 UQCRC2 TP53BP1 SMOC1 SLC25A31 RAB7A STUB1 KMT5B STX1A ELAVL3 ATG4B ARRB1 UGP2 CCT6A FIS1 RPL9 ACOX3 SLC13A3 AGTR1 CERS6 NOTCH2 KDM5C RPS6 STXBP5L LBR EIF2S2 LHX9 OGDHL YWHAZ SNRPC TBXAS1 WIPF2 MTMR3 VRK1 ATP1A2 PHB1 TAGLN ZNF768 ZNF2 MITF NDUFA10 TTC19 PRKAA2 RPS15 ACVR1B ATP2A1 TERF2 COX6B1 SETD1B SLC29A3 KRIT1 UQCRQ RAE1 CERS5 RIMS2 NFIC RGS12 TSC2 RBM23 SOAT1 ITGB3 SDHC LATS2 EPHB1 ZNF18 SGK1 SMN1 GNG3 SOD1 CYP2J2 NDUFB10 MAN1A1 CYP3A43 H3-3A AKT1 MCM2 PPP3CB INSRR PRKACG LRIG1 ATP6V1B1 SNF8 PRKCD RARA NOP58 SYMPK HOOK1 PRDX3 BCHE ACAT1 PEX5 HTT TBPL2 HSD17B14 NDUFS2 MRPL10 TGFBR1 RPL4 UQCRFS1 PRKAB2 EPC1 ALK ZSCAN16 PANK2 CDS1 UCP2 MRPS10 SFTPD ATP5MG MECR NOP14 SLC6A4 MVK POMP PRKAR2A SAG DDX11 PRKAB1 NDUFS8 ATM CYP3A5 PPARG EXOSC5 KMT5C CASP2 SLC7A1 ATG4A PCYT1B STK4 ORC1 WIPF1 PPM1D ATG4C SOCS2 RPL10L HNRNPA1 CORO7 JUND ZKSCAN1 CCT4 EIF4A1 IRS4 CRISP2 HDAC2 TARS3 EIF5A PDE4C PPFIBP2 TP63 RALA SLC36A2 TOP3B GADD45B AP3M2 ZNF263 LSM7 RNF5 DHX9 ZNF444 ITPR1 ZNF620 RAB5A NDUFS4 PRDX1 RPS18 RBM39 CALU MAN1A2 PDE4B AP3S1 AP3S2 ZNF641 MAP3K13 ATP5PO ABCC11 NUP85 GIPC1 EIF4EBP2 RCN1 CYP2A13 ROCK2 TOP1 CASK ATP2A3 FABP9 RAD52 ERN2 PABPC3 TRNT1 SCD5 RBPMS2 IRS2 ZNF789 UNC13C PLEKHH1 PPFIBP1 PRKAG1 CYP2F1 IFT88 IFT172 ZSCAN20 RBM15 PRKAA1 SNAP23 ZNF397 UQCRH PPFIA2 SBDS MTA1 ATG4D YWHAB ATP5F1A MAPK10 PRKCQ ADCY5 TSC1 NDUFS3 NDUFB7 CCNQ CYP2U1 GATA4 RPS11 PIK3CA NNT PTEN ZNF622 MAP3K12 SLC36A3 TPP2 SCD VPS16 CNN1 SPEN SPDEF NFE2 NFIX GCLC FBP2 GTF2F1 ATG7 RPL31 UCKL1 EDEM2 RGS6 CYCS GNG5 CYP3A4 SLC25A6 EZH2 TARS1 LATS1 TES HNRNPD BTRC SIRT2 KIF17 ARRB2 ABCC5 BUB1B MEIS3 PANK1 CFL1 DNM1L RBBP5 RFX2 GATA5 ZKSCAN4 POLG HELLS NOB1 RAD51 UNC13B ATR TRDMT1 SUPT4H1 SLC66A1 ZNF398 ULK1 WWP2 SNX25 NHERF1 RCN3 MSTN ACVR1 LDB2 MAPK8 GHRHR SLC15A1 EIF3A RALB EIF4A2 IDH3A NFIB ATP6V1B2 UFD1 LRIG2 CAV1 ATP1A4 HSPA9 ITGB2 CDCP2 NR1H4 DMBX1 MAP2K4 CERS2 MZF1 TRIT1 MAPK3 RPS26 NOTCH3 ZNF202 RPS6KB2 HNRNPA3 FABP3 PIP4K2A EPHB4 NUP205 SLC29A2 LMCD1 ZNF621 EIF4EBP1 CHMP6 SLC13A5 AFG3L2 SH2B1 TBC1D24 SNAP25 MTCH1 MGAT5 GZF1 COX5A CYP2A6 CYP2A7 IDH1 SLC25A4 TBP ITCH TM7SF2 EIF2B5 HOOK2 LMNA KEAP1 ARR3 DDX18 PRKD3 ACVR1C MAT2A SLC25A14 LEMD2 UCHL1 WIPI1 CDC6 MRPL24 MRPS27 NFE2L1 AKAP1 GABARAP GRAP SLC13A2 FLNB TXN POLA1 KDM5B ELAVL4 GNG2 TERT RNF185 SETD5 PCK2 PAPPA IFT57 EPHA8 HSPA5 SHC4 NOS3 RNF157 SH3RF1 CNGA4 CERT1 SLC36A1 ASH2L SCO1 CYP2S1 HCFC2 IFT52 GPI KRABD2 ERCC4 ELAVL1 ATG3 CDKN1A CYC1 SGCD SLC27A1 NOTCH4 DLAT ZSCAN23 XDH NFE2L2 SMN2 NFIA SCG5 AKT2 AP3B1 GRB2 EPHA4 BUB3 SLC7A4 TULP1 RPS5 RPS10 RGS7 CYP2B6 RBBP7 GNG4 FLNC PIK3CB ATP6V0A1 CGRRF1 NEIL1 ATP1A3 RAD50 VSX1 ARHGDIA RPL6 OGDH ROCK1 GNG11 HIPK3 EFEMP1 GABARAPL1 MLX PDE4A FABP4 NDUFS1 EEF2 HDAC1 XPA MAPK1 ARHGAP1 ATG2A EEF1A1 NDUFV1 ZNF514 LDB1 GADD45G CUL1 SLC15A2 CHEK2 SLC25A32 VPS41 CRTC1 CCDC22 EXOSC3 ZFAND2B MAIP1 MSH2 NOP2 NR1H2 RRP8 EPHB2 PDE4D IGF1R NRXN2
